Source: Rummagene, which extracts columns of genes from supplementary tables. Genes are given as human symbols even where the study used another organism, and not in the table's order.

Genes (886): AAR2 ABCC8 ABCG1 ABHD12 ABTB1 ABTB3 ACIN1 ACKR2 ACSM6 ACTA1 ACTMAP ACTR1A ACTR3B ACVR2B ACY1 ADIPOR1 ADIPOR2 ADISSP ADRM1 AGK AGTRAP AIMP2 AKAP8L ALG3 AMBRA1 AMN1 ANAPC10 ANKLE2 ANKRD54 ANO6 APLF APLP1 APOA2 ARHGAP33 ARHGAP35 ARID3A ARL5C ARMC10 ARPIN ARRB1 ASL ASTL ASXL1 ATG4D ATIC ATP5IF1 ATP8B4 ATXN2 ATXN2L AVPI1 B3GNT2 B3GNT4 BAG6 BANF1 BASP1 BBS4 BCKDK BCL2L12 BECN1 BET1L BFAR BIN3 BLM BMS1 BRIX1 BRME1 BRS3 BTBD8 BZW1 C10orf143 C10orf88 C10orf95 C16orf86 C19orf53 C1QTNF1 C1orf35 C4orf50 C5orf22 C5orf58 C6orf120 C9orf40 CA12 CA8 CACNA1A CAMK2B CAMK2G CAP1 CARF CATSPERD CC2D2A CCBE1 CCDC117 CCDC137 CCDC138 CCDC169 CCDC181 CCDC28B CCM2L CCNQ CCT7 CCZ1B CD80 CD84 CDC45 CDCA2 CDH8 CELF4 CENPV CEP19 CEP290 CEP85 CEPT1 CETN3 CFAP206 CFAP210 CFAP43 CHD4 CHERP CHKA CHRNA5 CIAO3 CLCN7 CLDN18 CLDND1 CLEC4A CLK2 CLK3 CLUL1 CLYBL CMTM8 CNIH3 CNOT3 CNTRL COG2 COL18A1 COL6A1 COMMD4 COMMD6 COPE CPNE1 CPNE9 CPSF4 CPVL CPXM2 CRBN CRIPTO CRISPLD2 CTBS CTNNBIP1 CTNNBL1 CTSD CTU2 CXCL14 CYB5R3 CYBC1 CYCS CYFIP2 CYP20A1 DAAM2 DAXX DBR1 DCAF1 DCTD DCXR DDX3X DDX56 DEGS1 DENND4C DISC1 DISP1 DKK1 DLGAP4 DLL3 DMKN DNAAF11 DNAH10 DNAH5 DNAI7 DNAJC2 DNAJC4 DNAL1 DNASE1L3 DOCK1 DOCK7 DOCK9 DOK3 DPAGT1 DPCD DPEP1 DPF1 DPM1 DPPA3 DPPA4 DRAP1 DRAXIN DTD1 DTNB DUS4L DUSP12 DYNLT2B DZANK1 E2F5 ECH1 EFCAB11 EFCAB12 EFNA2 EFNB2 EIF2B2 EIF5B ELF3 ELOA ELOF1 ELP6 EMC4 EMX2 ENDOD1 ENOSF1 EOLA2 EPB41L4A EPHB2 EPHB4 ERBB3 ERCC6L2 ERMARD ERP29 ERVV-2 ESYT3 ETFRF1 ETHE1 EXO5 EXOG EXOSC5 EXTL3 EYA4 FADS1 FAM133B FAM161B FAM167B FAM217B FAM9C FANCE FBXL13 FBXL22 FBXO10 FCHSD1 FDFT1 FER1L6 FEZF2 FGD1 FGF23 FHOD3 FIBCD1 FLII FMC1 FOXK1 FOXN2 FOXP1 FOXP4 FRA10AC1 FRMD4A FTL FYCO1 GABPB2 GAK GALNT3 GAR1 GATA2 GATA3 GBP4 GBP6 GC GCA GCM1 GCSH GIN1 GKAP1 GLB1L3 GLIS3 GLT1D1 GNL2 GPAA1 GPC5 GPR153 GPR85 GPRC5C GPS1 GRIA1 GRID1 GRIK2 GRM3 GRWD1 GSR GTF2A1 GTF2I GUF1 H1-1 HACL1 HAUS4 HAUS7 HDAC8 HEMK1 HEMK2 HERC2 HES1 HFM1 HIRIP3 HIVEP1 HLCS HMCES HMGA2 HMGXB3 HNRNPA1L3 HOXA7 HOXD8 HPD HSF2BP HSPBP1 HTR2A HYAL2 IDH3G IFI27 IFT25 IFT81 IGF2BP1 IGF2BP3 IGFBP1 IGHMBP2 IL17B IL17RC IL23A INHA INPP4A INPP5K INSM1 IQSEC3 ITGAL ITPA JAKMIP3 JDP2 JHY JOSD2 KATNBL1 KAZN KBTBD7 KCND2 KCNG1 KCNG2 KCNH7 KCNH8 KCNJ3 KCNJ4 KCNN3 KCP KCTD7 KHDC4 KIAA0319L KIAA0825 KIAA1958 KICS2 KIF1C KIF2A KIF6 KIFC3 KLF2 KLHDC2 KLHDC3 KLHL18 KMT2B KRI1 LAMA4 LAMB4 LBR LCLAT1 LDAH LGALS7 LGALSL LIAS LMOD2 LRMDA LRRC2 LRRC41 LRRC42 LRRC59 LRRC74B LSM6 MAD2L1 MAGOH MAP10 MAP1A MAP2K5 MAP7D2 MARS2 MAU2 MCM8 MEA1 MED15 MED28 MED30 MEIS3 MESP1 METTL17 METTL4 METTL9 MEX3D MFAP2 MFHAS1 MGAT4B MICALL2 MICU1 MICU2 MIER2 MIF4GD MINK1 MISFA MLX MMS19 MOB4 MOGAT3 MORC1 MORC4 MPG MPP3 MRGBP MRPL4 MRPL40 MRPL55 MRPS18B MT1F MT1X MTFMT MTHFD1 MUC19 MYO3B MZT2A NAA38 NAF1 NALCN NATD1 NAV2 NAXE NCALD NCAPD3 NCAPG NCF2 NCKAP5L NCMAP NDUFA11 NDUFAB1 NDUFAF5 NEIL3 NEUROD2 NFKB2 NHSL2 NID2 NINL NKAPL NKIRAS2 NKX1-2 NLRP14 NLRP2 NLRP8 NME5 NME6 NMT1 NOD1 NOS1 NOX1 NPY2R NR1H2 NR3C2 NSD3 NSUN2 NT5DC3 NUBPL NUDCD2 NUDT14 NUDT15 NUDT4 NUTF2 NYAP2 OAT OGDHL OGG1 OLFML1 ONECUT3 OOEP OR2AG1 OR2AG2 OR2AJ1 OR51M1 OR6A2 ORC6 OSBPL2 OSGEPL1 OSR1 OTUD5 OVCH2 OVOL3 OXNAD1 OXT PACRGL PACS2 PADI6 PAFAH1B3 PAK4 PAN2 PARS2 PAXIP1 PCBP1 PCDHGC4 PCIF1 PDAP1 PDE3B PDE6C PDIA6 PDP2 PDPK1 PECR PEF1 PEMT PET100 PEX11A PEX11B PEX12 PFDN4 PFKP PGAP2 PGF PHACTR4 PHF2 PHKA1 PHKG1 PHOSPHO2 PIGBOS1 PIGT PIK3CD PIK3R2 PIM2 PIN1 PINX1 PISD PKD1L2 PKNOX1 PLA2G4C PLAT PLB1 PLCXD2 PLCZ1 PLEKHM2 PNPLA2 PNRC1 POC1B POFUT4 POLL POLR1E POLR2A POLR3D POMGNT2 POPDC3 POU2F3 POU4F2 PPARGC1A PPIB PPIE PPM1L PPP1R7 PPP1R9A PPP2R2B PPP2R2D PPP4R4 PPP6R1 PRADC1 PRIM2 PRKACB PRMT5 PRPF8 PRR5-ARHGAP8 PRRC2A PRRG1 PRRG3 PSMC4 PTEN PTGIR PTOV1 PTPDC1 PTRH2 PTTG2 PUDP PUS7L PYGO2 R3HDM2 RAB11FIP5 RAB12 RAB29 RAB39B RAB3A RAB8A RABIF RAD17 RAD54L RALY RANBP6 RANBP9 RBFOX1 RBM28 RBPMS RCC1 RCE1 RCOR2 REEP1 RETREG1 RETREG2 RFFL RFX7 RGS18 RGS20 RHOXF2B RIC3 RIGI RIPK1 RNF113A RNF150 RNF166 RNF216 RNF24 RNF44 RNF8 ROS1 RPA2 RPA3 RPAIN RPGRIP1L RPH3A RPL10 RPL36A RPL7A RPS27L RPS6KC1 RPS6KL1 RRP12 RRS1 RSRC1 RTP2 RUMY1 RUMY4 RUVBL2 RXYLT1 S1PR2 SAAL1 SALL2 SAP30 SARDH SATB2 SC5D SCAF4 SCAMP4 SCN11A SCRIB SCYL1 SDHC SEC61A1 SELENON SERHL2 SERPINF1 SETDB1 SFI1 SGPP2 SGTA SHH SHLD3 SIGLEC10 SIGMAR1 SIK2 SIL1 SIVA1 SKI SLC15A4 SLC24A1 SLC25A23 SLC25A26 SLC25A31 SLC25A42 SLC26A8 SLC35A3 SLC35D4 SLC35G2 SLC38A10 SLC38A8 SLC39A11 SLC3A2 SLC44A3 SLC5A6 SLC66A1 SLC6A6 SLC71A1 SLF2 SMAP1 SMARCB1 SMARCC2 SMC5 SMC6 SMG8 SMYD3 SNTG1 SNUPN SNX17 SOX11 SOX15 SP4 SPATA22 SPATA46 SPC24 SPCS2 SPEN SPHKAP SPIDR SPIN3 SPINT2 SPRED1 SQOR SRR SRSF9 SSNA1 SSR4 ST13 ST8SIA2 STAB2 STAT1 STAT2 STIM1 STK24 STMN2 SULT1A1 SULT1C2 SULT2A1 SUN1 SUSD4 SYT15 SYT5 SYTL1 SYVN1 TADA3 TAF2 TAX1BP3 TBC1D10A TBC1D14 TBC1D23 TBC1D25 TBC1D2B TBCA TBCCD1 TBCD TBPL2 TCF25 TDRD5 TENM2 TEX261 TEX264 TFAP2C THAP7 THAP9 TIAM2 TIMM9 TJP1 TKTL1 TLCD5 TLE7 TMA16 TMC5 TMEFF2 TMEM138 TMEM147 TMEM185A TMEM223 TMEM238 TMEM239 TMEM243 TMEM44 TMEM52 TMEM69 TNNI1 TNPO2 TOGARAM1 TOM1 TPRG1L TRAF7 TRAPPC4 TRAPPC6A TRIM28 TRIM3 TRIM36 TRIM72 TRMT61A TRMU TSACC TSR1 TTC21B TTC23 TTYH2 TUBA1C TUBB8 TUBGCP3 TUBGCP4 TXNDC17 TYMP TYMS UBC UBL7 UBR4 UBXN11 UBXN8 UCP1 UMAD1 UMODL1 UNG UPP2 URGCP UROS USF1 USF3 USP10 USP49 USP54 VCF1 VGLL4 VPS37B VPS4A VPS51 WASHC2A WDCP WDR19 WDR45B WDR72 WIPI1 WWP2 XIRP2 YIF1B ZBED3 ZBTB18 ZBTB40 ZC3H12B ZDHHC21 ZDHHC3 ZFYVE21 ZIC2 ZIC5 ZKSCAN3 ZKSCAN4 ZMYM1 ZNF18 ZNF229 ZNF285 ZNF385B ZNF395 ZNF414 ZNF420 ZNF425 ZNF44 ZNF485 ZNF490 ZNF513 ZNF519 ZNF521 ZNF527 ZNF536 ZNF560 ZNF567 ZNF576 ZNF585A ZNF598 ZNF599 ZNF606 ZNF616 ZNF649 ZNF665 ZNF682 ZNF727 ZNF732 ZNF816 ZNF835 ZNF91 ZNG1B ZP1 ZPLD1 ZSWIM1 ZWINT
Column: Table_2.XLSX-MII_treat_vs_control-Unnamed_0

Genes (1663): A1CF AASDH ABCD4 ABHD12B ABHD14A ABL2 ACAA1 ACACB ACAP2 ACCSL ACOT1 ACOT13 ACOT9 ACTL8 ACTN1 ACVR1C ACVR2B ADAM12 ADAM23 ADAMTS10 ADAMTS6 ADAMTS9 ADAMTSL3 ADD2 ADIPOQ ADM ADM5 ADNP2 ADRM1 AEBP1 AFF2 AFF4 AFTPH AGAP4 AGTR1 AGXT AHSA1 AIF1L AIG1 AIPL1 AKAP1 AKAP9 AKIP1 AKR1C1 AKT3 ALB ALG1 ALPK1 AMHR2 AMOTL2 ANAPC11 ANGEL2 ANGPTL4 ANK1 ANKDD1A ANKRD11 ANKRD12 ANKRD23 ANKRD36C ANKRD37 ANKRD50 ANKRD54 ANKRD55 ANO4 ANP32B ANXA3 AP1M2 AP4E1 APBA3 APBB2 APC APMAP APOC1 APOH APRT ARFGAP3 ARFIP2 ARFRP1 ARHGAP35 ARHGDIG ARHGEF2 ARHGEF6 ARL1 ARL13B ARL16 ARL17A ARL5C ARMC5 ARMC9 ARSD ARSK ASAP2 ASIC1 ASIC3 ASMTL ASPN ASXL3 ATCAY ATF3 ATF4 ATF5 ATG12 ATG4D ATOSB ATP6AP1 ATP6V0B ATP7A ATP8A2 AURKA AURKB AURKC AZU1 B3GALT4 B3GNT7 B4GALNT4 B4GALT1 B4GALT3 B4GALT5 BACC1 BACE1 BAHD1 BANP BAZ2A BAZ2B BBC3 BBIP1 BBS1 BBS5 BCAS1 BCKDK BCL2L2 BCL6 BCL9L BDH1 BDH2 BDKRB1 BDKRB2 BEST4 BIRC6 BMP3 BMP5 BRCA2 BRD2 BRD3 BRD4 BRDT BRI3 BRICD5 BTC BTG1 BTG2 C10orf120 C11orf52 C11orf96 C12orf43 C12orf57 C17orf107 C19orf12 C1QTNF1 C1QTNF5 C1orf210 C21orf58 C22orf23 C22orf39 C22orf42 C3orf22 C4orf50 C5AR2 C6orf136 C9orf85 CA11 CA9 CACNB3 CACNG8 CALHM1 CALM3 CAMK1D CAMKK2 CAMLG CAPN10 CAPNS1 CAPS2 CARHSP1 CASP12 CASP14 CASP4 CASS4 CAV1 CBX5 CC2D2B CCDC112 CCDC137 CCDC15 CCDC157 CCDC3 CCDC30 CCDC34 CCDC42 CCDC59 CCDC63 CCDC66 CCDC8 CCDC85B CCDC88A CCDC93 CCL19 CCNA1 CCNB3 CCNY CCR6 CCT7 CCT8 CCZ1B CD300LG CD47 CD74 CD82 CD99L2 CDAN1 CDC20 CDC25B CDC25C CDC42EP1 CDC42EP5 CDCA3 CDCA7L CDCA8 CDH1 CDH22 CDH23 CDHR3 CDK11A CDK13 CDK2 CDK2AP2 CDKL2 CDKN1A CDKN2D CDR2L CDYL CECR2 CENPE CENPF CENPH CENPI CENPT CENPV CEP104 CEP170B CEP250 CEP290 CEP350 CEP85 CFAP263 CFAP91 CFDP1 CFHR1 CGN CHAC2 CHAF1A CHCHD2 CHD3 CHD4 CHD7 CHD8 CHD9 CHMP2A CHN2 CHRM3 CHRNA6 CHRNB1 CHST9 CIB1 CIC CIDEB CISH CLCF1 CLCN6 CLDN3 CLEC18B CLK3 CLMB CLSTN1 CLSTN2 CLU CNGB3 CNNM3 CNOT4 CNTN1 CNTN3 CNTRL COA4 COA5 COL17A1 COL2A1 COL3A1 COMMD1 COMMD4 COPRS COQ10A CORO2B COTL1 COX4I1 COX6B1 COX8A COXFA4L3 CPD CPED1 CPNE1 CPNE4 CPT1A CPT1B CPVL CR1 CR1L CRCP CREBBP CRIM1 CRIP2 CRLF2 CRMP1 CSDE1 CSNK1E CSNK2B CSRNP1 CSTF2 CTR9 CTRB1 CTRB2 CTTN CTTNBP2NL CTXN1 CUL7 CUTA CUX1 CWC22 CWC25 CXCL1 CXCL2 CXXC4 CYBA CYBRD1 CYFIP2 CYTIP DAB1 DACH2 DAPK1 DAXX DBNDD2 DCP2 DCPS DCST2 DCTN3 DCTN6 DDB1 DDHD1 DDIT4 DDX10 DDX27 DDX43 DDX47 DEK DENND2A DEPDC4 DEPDC5 DESI2 DGKD DGKG DGUOK DHRS1 DHRS7 DHTKD1 DHX29 DHX30 DHX36 DLEC1 DLG4 DLGAP1 DMPK DMTN DNAAF3 DNAJB6 DNAJC15 DNAJC21 DNAJC27 DNAJC7 DNAJC8 DNASE2 DNMT3A DOCK1 DPF2 DPM2 DPM3 DPPA2 DPPA4 DPYSL5 DRC10 DRC4 DRD1 DROSHA DRP2 DSTYK DTNBP1 DUSP1 DUSP18 DUSP2 DUSP6 DUT DYNC1H1 DYNC2I1 DZIP3 EAF1 EARS2 EDC4 EDEM3 EDF1 EEF2K EEIG1 EFHD2 EFNB3 EGR1 EGR2 EGR4 EHBP1 EHF EHMT1 EID1 EIF1AY EIF2AK4 EIF2B5 EIF2D EIF3C EIF3I EIF4G1 ELANE ELL2 ELP4 EMC1 EMC8 EME2 EML3 EML6 EMP3 ENC1 ENKD1 ENPP4 ENPP5 ENTPD4 ENTPD6 EOMES EPB41L1 EPHA3 EPHA7 EPHB6 EPS8 ERAL1 ERCC1 ERCC6 ERLIN1 ETFB EVA1C EYA3 FADS1 FAH FAHD2B FAM110C FAM124A FAM171B FAM178B FAM204A FAM222B FARSB FAU FAXC FBLIM1 FBLL1 FBRS FBXO16 FBXO27 FBXW4 FBXW7 FBXW9 FCHO1 FCHO2 FDPS FEN1 FER1L6 FERMT2 FEZ1 FGF2 FGFBP3 FGFR4 FICD FIGN FILIP1L FIRRM FIS1 FKBP14 FKBP2 FKBP6 FLVCR1 FMNL1 FMNL3 FNBP1 FOS FOSB FOSL1 FOXD2 FOXJ2 FOXN3 FOXN4 FOXO1 FOXP1 FSCN1 FTL FTMT FUCA2 FUNDC1 FUT9 FZD8 G2E3 G3BP1 GAD1 GADD45A GADD45B GADD45G GALK2 GALNT13 GALNT7 GANC GARIN5A GAS1 GDNF GEMIN4 GET4 GFOD1 GFRA3 GFRAL GFUS GGCT GHDC GIGYF2 GIT1 GJB7 GLB1 GLB1L3 GLP2R GLS GNA12 GNAO1 GNB1 GNE GNG12 GNPTAB GOLGA2 GOLGA3 GOLM2 GORAB GP1BA GPAT2 GPATCH4 GPC3 GPC5 GPR161 GPR179 GPX4 GRB14 GRB7 GRIK1 GRIK2 GRIP1 GRK7 GRN GSDMC GSR GSTP1 GTF2H5 GTPBP8 GTSE1 GUCY2F GUF1 HARS2 HBEGF HCFC2 HCK HDAC2 HDAC3 HDAC7 HDX HECTD4 HELZ2 HEMK1 HEPH HERC2 HES6 HESX1 HEXB HHAT HIGD2A HLTF HMGA1 HMGB1 HMGB2 HNRNPL HNRNPM HOATZ HOGA1 HOMER1 HOXA3 HOXA7 HP1BP3 HPCAL1 HPGD HPS1 HPS5 HPS6 HPX HS3ST5 HSBP1 HSP90AB1 HSPA1A HSPA4L HSPB1 HSPB2 HUS1 IBA57 ICA1 ICMT ID1 ID2 ID3 IER3 IFFO2 IFI27L1 IFI27L2 IFT43 IFT54 IFT81 IGF2BP1 IGF2BP2 IGSF9 IL10 IL10RB IL17B IL17C IL18 IL20RA IL20RB IL2RB IL4 ILF3 ILK IMPA2 INHBB INPPL1 INTS15 IQCE IQGAP1 IREB2 IRF9 ISG15 ITGAD ITPR2 ITSN1 IVNS1ABP JKAMP JMJD7 JOSD1 JOSD2 JTB JUNB JUP KAT2A KAT6A KATNA1 KCNAB1 KCNG3 KCNH1 KCNH7 KCNJ12 KCNK1 KCNK10 KCNK12 KCNK6 KCNMB1 KCNQ1 KCTD13 KCTD3 KCTD6 KDM4A KDM4D KDM5A KDM5B KDM5C KDM6B KHDC3L KIF13B KIF17 KIF1C KIF27 KIFAP3 KIRREL3 KIT KLF5 KLF6 KLHDC3 KLHL18 KLHL2 KLHL21 KLHL25 KLHL5 KLK11 KMT2E KNOP1 KRABD5 LAG3 LAMA1 LAMB2 LAMP5 LARS2 LAS1L LDB1 LDHC LEFTY1 LENG1 LEP LGALS1 LGALS7B LGALSL LHX1 LIF LILRA5 LIMS1 LIN28B LIN52 LINGO2 LIX1 LMAN2 LNPEP LONP1 LOXL4 LPCAT1 LPCAT4 LRBA LRP11 LRP2 LRP4 LRPPRC LRRC25 LRRC37A2 LRRC37B LRRK1 LSG1 LSM11 LSM6 LTBP1 LTBR LUZP1 LYAR LYLDT1 LYPD3 LYZ M1AP MAB21L1 MAD2L1BP MAD2L2 MADCAM1 MAGEB10 MAN2A2 MANF MAP1LC3A MAP3K1 MAP3K12 MAP3K13 MAP3K3 MAP3K5 MAP4 MAP4K1 MAP7D2 MAPDA MAPK14 MAPK3 MAPKAP1 MAPKBP1 MATCAP2 MBD5 MCM2 MCM6 MDGA2 MDM2 MDM4 MECOM MECP2 MECR MED10 MED15 MED24 MED27 METAP1 METRNL METTL14 METTL25B MFNG MGA MGAT5B MICA MICALL1 MIER1 MIER2 MIMS2 MIS18BP1 MKI67 MKLN1 MLYCD MMP15 MMP25 MMRN1 MMRN2 MMS22L MND1 MOGS MON1B MORC3 MOS MPDZ MPHOSPH10 MPP3 MRAP MRI1 MRPL14 MRPL18 MRPL44 MRPS16 MRPS18B MRPS27 MRPS9 MSANTD4 MSMB MSN MSRA MSS51 MTA3 MTF1 MTFP1 MTHFS MTIF2 MTRFR MTUS1 MUC16 MVB12A MYH10 MYH3 MYLK MYO18A MYO1C MZT2A NAGK NAPSA NASP NCAPD2 NCAPH NCOA1 NCOA5 NCOA7 NDRG1 NDUFA9 NDUFAF3 NDUFB10 NDUFB9 NDUFS2 NDUFS3 NECAB1 NECAP2 NEDD8 NEK1 NF1 NFATC2IP NFE2L1 NFKBIA NFKBIB NFKBIZ NFU1 NHLRC1 NHP2 NIPAL1 NIPAL3 NIPSNAP1 NKTR NLRP13 NLRP4 NLRX1 NME2 NME3 NME6 NMT2 NOL4 NOL8 NOS1 NOTCH2 NPAP1 NPC2 NPEPPS NPIPA1 NPIPA5 NPR3 NR1H2 NR3C1 NR4A3 NR6A1 NRIP3 NRXN1 NSG2 NSMCE1 NSRP1 NSUN2 NTAQ1 NTF4 NTHL1 NTN5 NUAK2 NUCB1 NUCB2 NUCKS1 NUDT1 NUDT13 NUMA1 NUP210 NUP85 NUPR1 NYAP2 OAZ1 OMD OPA1 OPN4 OR2D3 OR2T10 OR7E24 OR7G1 OR8G3 OSBPL8 OSGIN2 OSTF1 OTUD5 OXR1 OXSR1 P2RY1 P2RY11 P2RY12 P4HA1 P4HA3 PA2G4 PABPN1 PAK2 PALB2 PALLD PARD3 PARK7 PARN PARP1 PARP11 PARP14 PARP4 PARP8 PBLD PBXIP1 PCBD1 PCDH1 PCDH11Y PCDH17 PCDHGC4 PCED1B PCGF2 PCLO PCMT1 PCSK9 PDCD7 PDCL3 PDE4D PDGFRA PDGFRL PDK3 PDLIM7 PDPN PDPR PDZD11 PDZD8 PEF1 PFDN5 PFKFB2 PFN1 PGLS PHB1 PHC2 PHF10 PHF20 PHF20L1 PHF21A PHF5A PHF7 PHKA1 PHLDA2 PHTF2 PI4K2B PI4KB PIAS4 PIGO PIGT PIM3 PIP4K2C PIWIL2 PKM PKN2 PKN3 PKP2 PLAU PLCE1 PLD3 PLEKHA6 PLEKHB2 PLEKHH2 PLIN3 PLK3 PLXDC2 PLXNA4 PML POC5 POFUT4 POLDIP3 POLH POLR1C POLR1H POLR2A POLR2F POLR2J POLR3B POLR3D POM121 POU2AF1 POU2F1 POU5F1B PPA2 PPARD PPARGC1B PPIA PPIAL4G PPM1F PPP1CA PPP1R10 PPP1R12B PPP1R14B PPP1R1A PPP1R35 PPP2R3A PPP2R5B PPP4C PPP6R1 PPT2 PRDX1 PRDX2 PRDX5 PRDX6 PRKCI PRKDC PRMT6 PRNP PRPF31 PRPF38B PRPF39 PRR14L PRR22 PRRC1 PRRC2C PRRG2 PRSS21 PRSS23 PSAP PSD PSIP1 PSMB6 PSMD8 PTAR1 PTCH2 PTDSS2 PTGER3 PTGES2 PTN PTPDC1 PTPN1 PTPN18 PTPN6 PTPRA PTPRD PTPRM PTPRO PTPRQ PTPRT PURB PUS1 PUS7L PWP1 PXN PYCR2 QPCTL R3HDM1 RAB11FIP4 RAB1B RAB25 RAB35 RAB37 RAB3IP RAB40A RAD18 RAD23A RAD54L RAD54L2 RADIL RALBP1 RAN RANBP17 RAP2A RAPGEF1 RAPGEF2 RASA2 RASL10B RASSF2 RASSF6 RBBP6 RBFOX2 RBL2 RBM33 RBM8A RCOR3 RCSD1 RECQL REEP1 REPIN1 RER1 RFC4 RFPL4AL1 RFX3 RFX6 RFXANK RGL4 RGPD1 RGS16 RHBG RHEBL1 RHOBTB1 RHOBTB3 RHOQ RHOT2 RIN1 RIN2 RIOK3 RLN1 RNASEH2B RNF128 RNF135 RNF14 RNF146 RNF152 RNF166 RNF181 RNPEP RNPS1 ROBO2 ROCK2 RPAP2 RPL11 RPL13 RPL13A RPL14 RPL15 RPL18 RPL18A RPL19 RPL22 RPL27A RPL28 RPL29 RPL3 RPL32 RPL35 RPL36 RPL4 RPL41 RPL7 RPL7A RPL8 RPLP0 RPLP1 RPLP2 RPN2 RPRM RPS10 RPS12 RPS14 RPS15 RPS18 RPS19 RPS23 RPS27A RPS28 RPS3 RPS5 RPS6KA2 RPS8 RPS9 RPSA RPTOR RRAD RRAGB RRAGD RRP7A RSL1D1 RSPO2 RSRC1 RSRC2 RTF1 S100A13 S1PR3 SAE1 SALL4 SAPCD2 SARNP SART3 SAT2 SATB1 SBNO1 SCAMP2 SCARA5 SCARB2 SCN3A SCNN1G SCRIB SCTR SCYL2 SDC4 SEC11A SEC14L6 SEC16B SEC23B SEC24B SEC61B SECISBP2L SEL1L3 SEMA3E SEMA4G SENP2 SEPHS1 SERBP1 SERF2 SERPINE1 SERPINE2 SERPINH1 SESN2 SESN3 SF3B5 SFI1 SFSWAP SGCD SGK1 SH2D3C SH3RF1 SHCBP1 SHF SHKBP1 SHQ1 SIGMAR1 SIK2 SIRPB2 SIRT6 SIVA1 SKIC3 SKOR1 SLC12A2 SLC13A5 SLC15A1 SLC16A8 SLC22A2 SLC24A2 SLC25A3 SLC25A36 SLC25A37 SLC25A42 SLC25A48 SLC25A5 SLC25A6 SLC26A5 SLC26A6 SLC29A2 SLC30A2 SLC30A8 SLC31A1 SLC35B2 SLC35D4 SLC35E4 SLC35H1 SLC38A10 SLC38A5 SLC41A1 SLC41A3 SLC43A3 SLC44A1 SLC45A1 SLC4A2 SLC6A13 SLC7A6OS SLC7A8 SLCO1A2 SLITRK3 SLITRK5 SLX4IP SMAGP SMARCAL1 SMARCC2 SMDT1 SMIM13 SMN2 SMR3B SMUG1 SNAI1 SNCA SNRNP40 SNRNP48 SNRPD1 SNX11 SNX29 SNX6 SNX7 SOCS6 SOCS7 SOD3 SORBS3 SORCS1 SORCS2 SORL1 SOWAHC SOX12 SP110 SP140L SPAG1 SPATA13 SPATA21 SPATC1 SPC24 SPECC1 SPECC1L SPG21 SPG7 SPIDR SPNS1 SPNS2 SPO11 SPOCD1 SPOCK1 SPRYD4 SQSTM1 SRCAP SREBF2 SRGAP1 SRPX SRSF4 SRSF5 ST3GAL1 ST3GAL5 STK31 STK36 STK4 STPG1 STRBP STRIP1 STX2 STX5 STX6 SUCLG1 SUCO SULT6B1 SUMO3 SUPT20H SUSD5 SYCP2 SYN1 SYNGAP1 SYNJ1 SYNJ2 SYT1 TACC1 TACC3 TAF2 TAF6 TAGLN TAGLN2 TANC2 TAPBP TAS2R1 TBC1D5 TBCB TBL1X TBX19 TBXA2R TCERG1L TCL1A TCN1 TCP11L2 TDO2 TDRD9 TECPR2 TEKT2 TEKT3 TENM2 TET1 TEX35 TFAP2A TFAP2B TFAP4 TFCP2L1 TFG TG TGFBR3 TGIF2 TGOLN2 THRAP3 THSD1 THSD7B TIAL1 TIAM1 TIAM2 TIMMDC1 TINCR TJP1 TKTL1 TLN1 TLR7 TMEM109 TMEM121 TMEM129 TMEM132A TMEM164 TMEM17 TMEM223 TMEM231 TMEM235 TMEM248 TMEM260 TMEM38B TMEM41A TMEM41B TMEM61 TMEM81 TMOD1 TMPRSS11E TMSB10 TMSB15B TMTC4 TMX4 TNFRSF1A TNNC2 TNNI3 TNNT2 TOM1 TOMM40L TOR3A TP53BP1 TPD52L2 TPK1 TPM2 TPP2 TPRA1 TRAFD1 TRAK2 TRAPPC6A TREX2 TRIM17 TRIM28 TRIM47 TRIM54 TRIM69 TRIM77 TRIP10 TRMT10A TRMT10B TRMT44 TRMU TROAP TRPM3 TRPT1 TRPV2 TRRAP TRUB2 TSEN2 TSFM TSLIG1 TSLIG3A TSNARE1 TSPAN15 TSPAN18 TSPAN33 TSPAN5 TTC21B TTC38 TTC9 TTC9B TTLL10 TTLL2 TTPAL TTYH3 TUBB TUBB3 TUBD1 TUFM TXLNA TXLNB TXN2 TXNDC16 TYRP1 TYW2 U2AF1L4 UBA52 UBAC2 UBAP2 UBE2A UBE2E2 UBE2Z UBE3B UBE4B UBFD1 UBN1 UBQLN2 UBTD1 UBTF UBXN2A UBXN4 UCKL1 UGT2A1 UGT2A2 UGT2B10 UHRF2 ULBP2 UNC13B UNC45A UNC5D UPK3B UPP1 UQCRFS1 USF2 USP1 USP10 USP11 USP22 USP24 USP4 USP46 USP48 USP8 UTP20 UTP3 UVSSA VASP VAX2 VDAC2 VEGFB VEGFC VENTX VEZT VGLL4 VHL VIPAS39 VN1R1 VPS13C VPS13D VPS36 VPS37D VRK1 VRTN VWA8 VWC2 WBP4 WDR19 WDR31 WDR83OS WDR93 WFDC2 WIPI2 WNK1 WRAP73 WWC1 WWC2 WWOX XKR5 XRCC1 YIF1B YIPF1 YIPF3 YME1L1 YY1AP1 ZBTB16 ZBTB34 ZBTB43 ZBTB8A ZC3H7B ZCCHC17 ZCWPW2 ZDHHC1 ZDHHC14 ZDHHC15 ZDHHC16 ZFAND1 ZFP30 ZFX ZFYVE9 ZMAT3 ZNF106 ZNF157 ZNF195 ZNF20 ZNF234 ZNF236 ZNF25 ZNF250 ZNF264 ZNF32 ZNF322 ZNF37A ZNF438 ZNF451 ZNF462 ZNF467 ZNF513 ZNF514 ZNF516 ZNF518A ZNF546 ZNF570 ZNF576 ZNF580 ZNF594 ZNF622 ZNF625 ZNF627 ZNF630 ZNF667 ZNF689 ZNF709 ZNF711 ZNF721 ZNF75A ZNF770 ZNF773 ZNF776 ZNF783 ZNF791 ZNF804B ZNF865 ZNFX1 ZNHIT3 ZP2 ZRANB3 ZRSR2 ZSWIM6 ZW10 ZWILCH ZYG11A
Column: Table_1.XLSX-Sheet1-Yellow
Caption: others were highly represented in the magenta module (Figures 2C–E, Supplementary Figure S1, and **Supplementary Table S1**)  Genes list for three significantly gene modules  Click here for additional data file

Genes (562): ABO ABRACL ACBD5 ACCS ACSL4 ACTB ACTRT3 ACYP2 ADAM9 ADAMTS1 ADHFE1 AGO4 AGXT2 AKAP12 ALDH1A1 ALDH1B1 ALDH1L2 ALG5 ALKBH8 ALOX5AP AMDHD1 AMIGO2 ANKHD1-EIF4EBP3 ANKRD53 ANTXR1 ANTXRL AP1AR APOBEC3G AQP2 AREG ARHGEF19 ARL14EPL ARL6IP5 ARMCX1 ARMCX5 ARRDC3 ARRDC4 ATP1B1 ATP6V1G3 B3GALT2 B4GALNT1 BDNF BEX1 BEX4 BIRC3 BMI1 BROX BTBD1 BTN2A1 C1orf141 C1orf162 C2orf15 C4orf46 C5orf24 C7 CA2 CA3 CA4 CA7 CA8 CACNA1C CADM3 CADM4 CAMK2D CAMK2N1 CAPN8 CAPZA2 CASK CASP1 CAV2 CBLN3 CCDC152 CCDC169 CCDC89 CCNI CD1D CD200 CD46 CD53 CDH11 CDKN1B CELF6 CFH CFHR3 CFHR4 CHM CHST7 CITED1 CLDN15 CLEC12B CLIC6 CMTM2 COL13A1 COMMD3-BMI1 CPM CPOX CREBZF CRK CRYL1 CST5 CSTA CTNNAL1 CTSE CTSO CTXN2 CXCL5 CXCR4 CXCR5 CYP11B1 CYP2C19 CYP3A4 CYP3A7 CYP51A1 CYYR1 DAAM1 DAPL1 DCAF8L1 DCBLD2 DCN DCTD DDX60 DEMA1 DENR DERL2 DKK3 DLEU7 DLK1 DLX5 DMRTA2 DNASE1L2 DPYD DSE DST DTX3L DUSP21 DUSP29 DYNLT3 E2F3 ECM2 EDN2 EED EFNA1 EFS EGFR EIF4EBP2 ELF4 EMP1 EPDR1 EPHA5 EPM2A ETV2 EXOC5 FAM114A1 FAM133A FAM216B FAM90A1 FAM91A1 FAP FAS FBN1 FBXL4 FBXO21 FCAMR FDX1 FEZF1 FHL1 FJX1 FKBP11 FKBP5 FLRT2 FMO4 FOXC2 FOXL2 FOXN2 FOXO3B FRMD8 FSTL1 FXYD7 G0S2 GABBR1 GAL3ST3 GATA6 GATM GBE1 GBP3 GCK GDF11 GDF7 GIMAP6 GNG11 GOLIM4 GPC4 GPRASP1 GPRC5B GRAMD1B GREB1 GREM1 GRM1 GSPT2 GSTA1 GSTA2 GUCA1B GYS2 HAPLN1 HAPLN4 HEYL HHIP HIF1A HLA-DQA1 HLA-DRA HMGCS1 HMSD HOXD11 HPCAL4 HSD11B1 HSD17B2 HSD3B1 HSD3B2 IBTK ICAM5 ID4 IDI2 IFI16 IFI44 IFIH1 IGFBP4 IKZF1 IL18R1 IL1R1 IL1RN IL20 IL21 IL33 IL6ST IL7R ING3 INHBE INS IRF2 ITGA2 ITGAV ITGB1 IZUMO3 JAKMIP2 JUN KCNA5 KCND2 KCTD1 KCTD18 KCTD8 KHNYN KIAA0408 KIAA1217 KIAA1586 KIF21A KLF3 KLF9 KLHL13 KLHL4 KLK2 KRCC1 KRTAP13-2 L1CAM L3MBTL4 LAIR1 LDHA LDLRAD4 LGR4 LIAT1 LIX1L LOX LPAR3 LPL LPP LRCH2 LRP12 LRRN3 LUM LURAP1L LY75 LYG2 LYSMD2 LYVE1 MACIR MAGEH1 MAML2 MANEAL MAOA MAOB MBD2 MBNL2 MBNL3 MBOAT4 MCL1 MCOLN3 MDFIC ME2 MED31 MEF2C MGARP MICU3 MID1IP1 MKX MMP16 MMP21 MPPED2 MRO MS4A8 MTF2 MTHFD2 MUC1 MXRA5 MYL11 MYOZ2 NAP1L3 NAP1L5 NBEA NEDD4L NEDD9 NELL2 NIPSNAP3B NKAPL NKRF NMB NMI NONO NPIPA7 NPTX2 NPY2R NRN1L NRP1 NT5DC4 NT5E NTS NUAK1 NUDT10 NUDT12 NUDT19 OR13A1 OR14A2 OR14I1 OR2A7 OR4C46 OR5T3 OTC OTX1 OVCA2 OXCT2 PABPC1L2B PABPC5 PAPSS2 PARM1 PARP9 PCDH10 PCDH19 PCDHB10 PCDHB12 PCDHB14 PCDHB6 PCDHGA4 PCDHGB4 PCK1 PCK2 PDCD1LG2 PDE10A PDGFC PEA15 PERP PGAM1 PGR PHACTR2 PHF11 PIGY PILRA PKD2 PKIA PLA2G4A PLA2G4B PLA2G5 PLEKHH1 PLOD2 PLP1 PLS3 PLSCR1 PLSCR4 PMAIP1 PMF1-BGLAP PNLIP PNMA2 PNRC1 POLD4 POPDC2 PPARG PPIL2 PPP1R3B PPP1R3G PPP2CB PRDM8 PRICKLE3 PRKACA PRKACB PRKAR2B PRKX PROS1 PRRG1 PRRX1 PRSS12 PSAT1 PTGDS PURG QPCT RAB6A RAB9A RAC2 RAD21L1 RANBP3L RASL11A RBBP9 RBM47 REEP3 REEP5 RFTN2 RGL1 RGS1 RGS4 RHOB RILPL2 RNASE4 RNASEL RNF5 RNF6 ROBO1 RPTN S100A10 S100A3 SAA4 SAMD9L SAT1 SC5D SCD SCGN SELE SEMA3A SEMA6D SERPINA3 SERPINA5 SERPINB1 SETD7 SGCG SGPP1 SH3BGRL SHISA3 SHISA7 SIGLEC11 SIGLEC16 SLA SLC16A9 SLC17A4 SLC25A24 SLC25A27 SLC25A43 SLC38A1 SLC38A2 SLC39A8 SLC44A3 SLC46A1 SLC46A3 SLC7A1 SLC9C2 SMARCA1 SMCO3 SMCP SMIM10 SMIM45 SMO SMPDL3A SNAI2 SORBS2 SOX9 SP9 SPDYE9 SPIN2A SPIN4 SPOCK2 SPRR2B SPRR2E SPRR2G SRGN SRP9 SRSF8 SSTR1 ST6GAL2 ST8SIA5 STAC STAR STC2 STOM SUCNR1 TAC3 TAP1 TAP2 TBC1D19 TBC1D4 TCEAL1 TCEAL6 TCEAL7 TCEAL8 TCF21 TECRL TF TMED7 TMEM132C TMEM204 TMEM217 TMEM45A TMLHE TMPRSS11D TMPRSS3 TNC TNFRSF10D TNFSF11 TP53RK TP53TG5 TPM4 TPP1 TRAF7 TRIB2 TRIM23 TRIM4 TSPAN6 TTLL8 TWIST2 TWSG1 TXNDC5 TXNIP TXNRD1 UBE2J1 UBE2QL1 UBR3 ULBP1 UNC119B VCAN VCL VCX3A VSIG8 VSTM2B WNT16 WT1 WWTR1 XDH XKR3 ZEB2 ZKSCAN8 ZNF185 ZNF254 ZNF281 ZNF697 ZNF700 ZNF708 ZNF792 ZNF804A ZXDB
Column: Table_1.XLSX-Sheet1-Magenta

Paper: PMC7203476 (part 2 of 2)
